Gene lists read by software from the paper's tables and supplementary files (Rummagene). Names were converted to human gene symbols, whatever the organism studied; row order is not kept.

Genes (67): APOA2, ARL3, ATP5MC2, CCKBR, CCT6A, CENPF, COX7C, DDX50, EIF5B, ENO1, FAM184A, FZD5, GPC3, H3-3B, HAS2, HLA-B, HSP90AB1, HTATSF1, ID1, KRT19, LDHA, MIF, NUCKS1, PCBP1, PNISR, PNN, PPP1R12A, PSIP1, PTTG1, RACK1, RBM25, RPL12, RPL13, RPL15, RPL18, RPL19, RPL23, RPL24, RPL27, RPL3, RPL30, RPL32, RPL34, RPL35, RPL35A, RPL37A, RPL8, RPLP2, RPS11, RPS15A, RPS16, RPS24, RPS29, RPS3, SEMA3E, SERBP1, SFRP1, SOX4, SRRM1, SRRM2, SRSF11, STMN1, TPI1, TPR, TRDN, VWF, WFDC2
Column: dmm-18-052150-TableS1.xlsx-Table_S1-Unnamed_6

Genes (84): ACAT2, ACKR3, ACTA1, ACTC1, ACTN1, ADAM19, ARL4D, ATP6V0E1, B3GNT2, B3GNT7, CADM1, CAP1, CARS1, CDK2AP1, CER1, CLN8, CRELD2, CRMP1, DHCR24, DHCR7, DNAJB11, ERBB2, ETV4, FADS2, FGF17, FREM1, FZD7, GABRB3, GAL, GARS1, GLIPR2, GPM6B, GPX3, HMGCS1, HSPA5, HSPA8, IDH1, IDI1, IGFBP5, KIF1A, KLF6, LASP1, LEFTY1, LEFTY2, LIFR, LRAT, LRIG3, LSS, MAP1B, MARS1, MIXL1, MYL4, MYL9, NETO2, NODAL, NPPB, NPTN, ODC1, OXTR, P4HB, PALLD, PCSK9, PDIA4, PDLIM1, PSAT1, PTGR1, SEC11C, SELENOT, SERPINE2, SFRP2, SHMT2, SHPK, SLC3A2, SLC7A5, SMPDL3B, SQLE, STC1, TAGLN, TAGLN2, TSKU, TUBB2A, TUBB6, VIM, WARS1
Column: dmm-18-052150-TableS1.xlsx-Table_S1-Unnamed_12

Genes (57): ABCA7, AGAP3, AKAP9, ARGLU1, ARL2, ATP5MC2, BIK, CBX5, CENPF, EIF4A2, ESF1, FAM162A, GPC3, LDHA, MIEN1, MIF, NIPSNAP2, NMRK1, PCMTD1, PGGHG, PNISR, PNN, PRKDC, PRR14L, PTTG1, QKI, RIMKLB, RNF213, RPL12, RPL13, RPL18, RPL24, RPL28, RPL30, RPL34, RPLP2, RPS11, RPS15A, RPS3, SCRN2, SLC4A7, SOX4, SRRM2, STMN1, STMN2, TFF3, TFPI, TLE5, TMEM141, TNNT1, TNRC6B, TRDN, TTC3, TTN, TXNIP, USP34, WSB1
Column: dmm-18-052150-TableS1.xlsx-Table_S1-Unnamed_18

Genes (15): B2M, BRI3, CMKLR1, DKK4, DLL3, DOK4, EGR1, GRM3, IFITM1, MIXL1, PDCD7, PMP22, PRSS23, S100A4, SFN
Column: dmm-18-052150-TableS3.xlsx-Table_S3-Supplementary_table_3_EtOH-induced_DEGs_in_the_mesodermal_cells_analyzed_by_mRNA-seq_DEGs_are_ordered_according_to_the_adjusted_P-value_FDR

Genes (11): ABCG1, BMP4, CLDN11, DEFA5, H4C3, IGFBP5, KRT19, MYL9, STC1, TAGLN, TDO2
Column: dmm-18-052150-TableS3.xlsx-Table_S3-Unnamed_6

Genes (49): ANKRD34B, ARMCX2, ARMCX3, ARX, CACHD1, CD82, CDH7, CLU, COL1A2, ELAVL4, EMX2, GCNT1, GDF7, HAPLN1, HES4, HES5, ID4, IGDCC3, KLHDC8A, LHX5, LRRN1, MAP2, NEUROD4, NOS2, NRARP, NRIP3, NRXN3, NTRK3, NUAK1, OTX2, POU3F2, PRMT8, PTX3, RASD1, RSPO2, SALL3, SBNO1, SCUBE2, SKIDA1, SULF1, TENT5A, TFAP2B, TLE1, TOX3, TSPAN5, TTYH1, VAT1L, VCAN, WFIKKN1
Column: dmm-18-052150-TableS4.xlsx-Table_S4-Supplementary_table_4_EtOH-induced_DEGs_in_the_ectodermal_cells_analyzed_by_mRNA-seq_DEGs_are_ordered_according_to_the_adjusted_P-value_FDR

Genes (37): ADA, C8orf76, CAPN6, CHCHD6, DLK1, DUSP4, DUSP6, ETV5, FBLN1, FGF8, FJX1, FZD5, ID2, IFITM2, IGFBP3, ITGB5, LHX2, LMAN1, MGST1, NELL2, NNAT, NRP2, PAMR1, PMEL, RAX, RGS16, RHOH, RLIM, SALL1, SAT1, SEMA5A, SIX3, SLC2A3, SMOC1, SPRY1, STK26, UQCRB
Column: dmm-18-052150-TableS4.xlsx-Table_S4-Unnamed_6

Genes (110): ABCA7, ACKR3, ACTA1, ACTC1, ACTN1, AGAP3, AKAP9, ARL4D, ATP6V0E1, B3GNT2, B3GNT7, BMP4, BRI3, C8orf76, CACHD1, CAP1, CD82, CDH7, CENPF, CLDN11, CLN8, CLU, CMKLR1, COL1A2, CRELD2, CRMP1, DLK1, EIF4A2, ELAVL4, ERBB2, ETV4, FADS2, FAM162A, FGF17, FGF8, FJX1, GCNT1, GLIPR2, GRM3, IDH1, IGDCC3, IGFBP3, IGFBP5, KLF6, KLHDC8A, LASP1, LDHA, LEFTY2, LHX2, LRAT, LRRN1, MAP2, MIXL1, MYL4, NELL2, NETO2, NEUROD4, NMRK1, NODAL, NRARP, NRIP3, NRP2, NRXN3, ODC1, OXTR, P4HB, PALLD, PCSK9, PDLIM1, PMP22, PRSS23, PTGR1, PTTG1, RGS16, RHOH, RNF213, RPL13, RPL18, RPLP2, RPS15A, RSPO2, SALL1, SALL3, SAT1, SCRN2, SCUBE2, SEC11C, SEMA5A, SERPINE2, SFN, SLC3A2, SLC4A7, SLC7A5, SMOC1, SMPDL3B, SOX4, STMN2, SULF1, TAGLN, TDO2, TLE1, TNNT1, TNRC6B, TSKU, TTN, TTYH1, TXNIP, UQCRB, VAT1L, VIM
Column: dmm-18-052150-TableS19.xlsx-Table_S19-Supplementary_table_19_Correlations_between_omics_analyses

Paper: PMC12208196
